Gene lists read by software from the paper's tables and supplementary files (Rummagene). Names were converted to human gene symbols, whatever the organism studied; row order is not kept.

Genes (89): ADAR APOL6 ARF6 ARID5B ATF4 BST2 CALR CBX3 CCL3 CCL3L3 CCL4 CCND2 CCNL1 CDV3 CFLAR CPEB4 CYCS DRAP1 EIF2AK2 EIF2S2 EIF3J EIF5B EPSTI1 GBP1 GNAS GZMB H1-2 HBA2 HLA-B HLA-F HMGB1 HNRNPA2B1 HSP90AB1 HSP90B1 HSPA5 HSPD1 IFI16 IFI35 IFI44 IFI44L IFI6 IFIT2 IFIT3 IFITM2 IFITM3 IGLL5 IKZF3 IL2RG IRF7 ISG15 ISG20 KLF6 LAP3 LY6E MT-ND6 MT2A MTDH MX1 MX2 NDUFA3 NMI NT5C3A PARP14 PARP9 PET100 PHF11 PLSCR1 PMAIP1 PRF1 PSMB9 PSME1 RPL22L1 RPS26 RRBP1 SAMD9 SAMD9L SEC62 SET SOD1 SP100 SRP14 STAT1 TBCA TNFSF10 TOP1 TRA2B TRIM22 XAF1 ZFP36
Column: mmc5.xlsx-Cluster_1-Table_S4_List_of_genes_in_each_overall_heatmap_cluster_Related_to_Figure_2B
Caption: genes in transcriptionally unique clusters and their associated GO terms can be found in **Tables S4**  Table S4. List of genes in each overall heatmap cluster, related to Figure 2B

Genes (138): ANXA2 ATP5F1B ATP5F1C ATP5F1D ATP5F1E ATP5IF1 ATP5MC3 ATP5ME ATP5MF ATP5MG ATP5MK ATP5PF ATP6V0B AURKAIP1 B2M BSG CD27 CD53 CD59 CHCHD10 CHCHD2 CLIC1 COPE COX5A COX5B COX6A1 COX6B1 COX6C COX7A2 COX7B COXFA4 CUTA CYBA DAD1 DYNLL1 EAF2 ECH1 EDF1 EIF5A ELOB EMP3 ENO1 ERH ERP29 FKBP11 GAPDH GUK1 H1-10 H2AZ1 HERPUD1 HLA-A HLA-C HMGB2 HMGN2 IDH2 IFI27L2 ITGB7 JPT1 JTB KLF2 KRTCAP2 LRPAP1 LSP1 MCL1 MIF MRPL23 MT-ND1 MYL12A MYL6 MZT2B NDUFA11 NDUFA13 NDUFB10 NDUFB11 NDUFB2 NDUFB3 NDUFB7 NDUFB8 NDUFB9 NDUFS6 NDUFS7 NDUFV2 NEDD8 NOP10 OST4 P4HB PARK7 PCLAF PEBP1 PGAM1 PIM2 PLAC8 PLEK POLR2L PRDX1 PRELID1 PSMA7 PSMB1 PSMB10 PSMB3 PSMB6 PSMB8 PSME2 RAN RHOB RPN2 RPS27L S100A11 SAT1 SCAND1 SEC61G SELENOT SERF2 SERP1 SPCS1 SRM SRSF9 SSR1 SSR2 STMN1 TECR TMBIM6 TMED10 TMED2 TMED9 TMEM59 TMSB10 TPI1 TRAM1 TRAPPC1 TRMT112 TUBA1B TUBB UBL5 UQCR10 UQCRH UQCRQ VIM
Column: mmc5.xlsx-Cluster_2-Unnamed_0
Caption: genes in transcriptionally unique clusters and their associated GO terms can be found in **Tables S4**  Table S4. List of genes in each overall heatmap cluster, related to Figure 2B

Genes (76): BTF3 COMMD6 COX7C EEF1A1 EEF1B2 EIF4B FAU HINT1 KLRB1 NACA NAP1L1 NOP53 PCBP2 PFDN5 RPL10A RPL11 RPL12 RPL13 RPL13A RPL14 RPL18 RPL18A RPL19 RPL21 RPL22 RPL23 RPL23A RPL24 RPL26 RPL27 RPL27A RPL29 RPL30 RPL31 RPL32 RPL34 RPL35 RPL35A RPL39 RPL4 RPL41 RPL5 RPL6 RPL7 RPL7A RPL9 RPLP1 RPLP2 RPS11 RPS12 RPS13 RPS14 RPS15A RPS16 RPS17 RPS18 RPS19 RPS2 RPS20 RPS23 RPS25 RPS27 RPS27A RPS28 RPS29 RPS3 RPS3A RPS4X RPS6 RPS7 RPS8 RPS9 RPSA SMDT1 TOMM7 UBA52
Column: mmc5.xlsx-Cluster_3-Unnamed_0
Caption: genes in transcriptionally unique clusters and their associated GO terms can be found in **Tables S4**  Table S4. List of genes in each overall heatmap cluster, related to Figure 2B

Genes (122): ABCF1 AKAP13 AKAP9 ANKRD11 ANKRD12 ARGLU1 ARID4B ATRX BCLAF1 BDP1 BTG1 CALM1 CAST CD2 CD69 CHD1 CNOT6L CXCL8 DDX21 DDX24 DDX3X DDX5 DNAJA1 DNAJB6 EIF1 EIF3A ELF1 ETS1 FAM133B FOXP1 FUS G0S2 GOLGB1 GPBP1 HBA1 HBB HNRNPC HNRNPM HNRNPU HP1BP3 HSP90AA1 IDS IK IQGAP1 IRF1 JAK1 JUND KLF3 KMT2E KTN1 LARP7 LRRFIP1 MBNL1 METAP2 MORF4L1 NASP NFKBIA NOP58 NUB1 NUCLEOLIN PABPC4 PCM1 PIK3R1 PNISR PNN PNRC1 PPP1R15A PPP2R5C PRDM2 PRMT2 PRP4K PRPF38B PRRC2C PTMA PTPRC RAP1B RBM25 RBM39 RBM8A RBMX REL RFC1 RGS1 RNF125 RNF19A RNF213 RNMT RPL36AL RSRC2 SCAF11 SERBP1 SFPQ SH3GLB1 SLTM SMCHD1 SON SPTY2D1 SRRM1 SRRM2 SRSF5 SRSF7 STK17A STK17B STK4 SYF2 SYNE2 TCF25 TLE4 TPM3 TPR TRA2A U2SURP UBB UPF2 USP15 USP16 UTRN XRN1 YTHDC1 YWHAZ ZC3H15 ZRANB2
Column: mmc5.xlsx-Cluster_4-Unnamed_0
Caption: genes in transcriptionally unique clusters and their associated GO terms can be found in **Tables S4**  Table S4. List of genes in each overall heatmap cluster, related to Figure 2B

Genes (54): ALDOA ARF5 ARHGAP45 ARHGDIB ARPC3 ATP5F1A BIN2 CALM2 CALM3 CAPZB CD3D CFL1 CMPK1 CNBP CORO1A COX4I1 CRIP1 EEF1D EEF2 EIF3D EIF3E EIF3F EIF3H EIF3K FKBP8 FXYD5 GMFG GPSM3 H3-3B HSPA8 ITGB2 LCK LDHB LIMD2 PFN1 PKM PPDPF PPP1CA RACK1 RPL10 RPL15 RPL3 RPS4Y1 RPS5 S100A10 SEPTIN9 SH3BGRL3 SLC25A5 SLC25A6 SUMO2 SUN2 TAGLN2 UCP2 VAMP2
Column: mmc5.xlsx-Cluster_5-Unnamed_0
Caption: genes in transcriptionally unique clusters and their associated GO terms can be found in **Tables S4**  Table S4. List of genes in each overall heatmap cluster, related to Figure 2B

Genes (54): ANKRD28 APOBEC3C ATOX1 CD38 COX8A DDOST DERL3 DNAJB11 DUSP5 ERLEC1 FKBP2 H2AZ2 H4C3 HM13 IFI27 ITM2C JCHAIN KDELR2 LGALS1 LMAN1 LMAN2 MANF MYDGF MZB1 NDUFA1 NDUFB4 PDIA4 PDIA6 PPIA PPIB PRDM1 PRDX4 PRDX5 RABAC1 REEP5 ROMO1 SDF2L1 SEC11C SEC61B SELENOS SPCS2 SPCS3 SSR3 SSR4 SUB1 TMEM258 TNFRSF17 TRIB1 TXN UBALD2 UBE2J1 VOPP1 XBP1 ZBP1
Column: mmc5.xlsx-Cluster_6-Unnamed_0
Caption: genes in transcriptionally unique clusters and their associated GO terms can be found in **Tables S4**  Table S4. List of genes in each overall heatmap cluster, related to Figure 2B

Genes (88): AAK1 ANXA1 ARHGEF1 ARPC2 ATP6V1G1 C12orf75 CCL5 CCNI CCR7 CD3E CD44 CD48 CD7 CDC42 CIRBP CMC1 CREM CST7 CTSW CXCR4 DUSP2 FNBP1 FTH1 FYB1 GIMAP7 GNLY GZMA GZMH HNRNPA0 HNRNPA1 IFITM1 IL32 IL7R JUN KLRD1 LAPTM5 LCP1 LDHA LEPROTL1 LITAF LMNA MT-ATP6 MT-ND2 MT-ND3 MT-ND4L N4BP2L2 NKG7 NPM1 NR4A2 NSA2 PABPC1 PIK3IP1 RBM3 RGCC RIPOR2 RPL17 RPL28 RPL36 RPL36A RPL37 RPL37A RPL38 RPLP0 RPS10 RPS15 RPS21 RPS24 RSRP1 SARAF SDCBP SF1 SLC25A3 SNRPB SRGN TAGAP TLE5 TMA7 TNRC6B TPT1 TSC22D3 TUBA1A TXNIP UBC UBE2D3 UQCRB YPEL5 ZEB2 ZFP36L2
Column: mmc5.xlsx-Cluster_7-Unnamed_0
Caption: genes in transcriptionally unique clusters and their associated GO terms can be found in **Tables S4**  Table S4. List of genes in each overall heatmap cluster, related to Figure 2B

Genes (53): ACTB ACTG1 AIF1 AP1S2 ARPC1B ATP5MC2 CD37 CD52 CD74 COTL1 CST3 CTSS DUSP1 EIF3L EVI2B EVL FCER1G FKBP1A FOS FTL GPX1 GPX4 GSTP1 H3-3A HLA-DPA1 HLA-DPB1 HLA-DQB1 HLA-DRA HLA-DRB1 ICAM3 ITM2B JUNB LST1 LTB LYZ MT-CO1 MT-CO2 MT-CO3 MT-CYB MT-ND4 MT-ND5 NCOR2 OAZ1 PSAP RPL8 S100A12 S100A4 S100A6 S100A8 S100A9 TMSB4X TSPO TYROBP
Column: mmc5.xlsx-Cluster_8-Unnamed_0
Caption: genes in transcriptionally unique clusters and their associated GO terms can be found in **Tables S4**  Table S4. List of genes in each overall heatmap cluster, related to Figure 2B

Genes (486): ABCF1 ACTB ACTG1 ADAR AKAP13 AKAP9 ALDOA ANKRD11 ANKRD12 ANXA1 ANXA2 APOL6 ARF1 ARF5 ARGLU1 ARHGAP45 ARHGDIA ARHGDIB ARHGEF1 ARID4B ARID5A ARL6IP4 ARPC1B ARPC2 ARPC3 ARPC4 ATP5F1A ATP5F1B ATP5F1D ATP5F1E ATP5MC2 ATP5MC3 ATP5MG ATP6V1G1 ATRX B2M BBLN BCL11B BCLAF1 BDP1 BIN2 BST2 BTF3 BTG1 C12orf75 C16orf54 CALM2 CALM3 CAP1 CAPZA1 CAPZB CAST CBX3 CCL5 CCNI CCNK CCNL1 CCR7 CD2 CD27 CD37 CD3D CD3E CD44 CD48 CD52 CD6 CD7 CD74 CD8B CD99 CDC42 CDK11B CDV3 CEBPZ CENPC CFAP20 CFL1 CHCHD2 CHD1 CHD3 CIB1 CIRBP CLIC1 CMPK1 CNBP CNN2 CORO1A COTL1 COX4I1 COX6C COX7A2 COX7C COX8A COXFA4 CREM CRIP1 CSDE1 CST7 CTSW CWF19L2 CXCR4 CYBA DDX17 DDX21 DDX24 DDX5 DNAJA1 DNAJB9 DUSP1 DUSP2 DUT EEF1A1 EEF1B2 EEF1D EEF1G EEF2 EIF1 EIF2AK2 EIF2S2 EIF3A EIF3D EIF3E EIF3F EIF3H EIF3K EIF3L EIF4H EMP3 ENO1 EPSTI1 ERH ETS1 EVL FAM133B FKBP1A FKBP8 FLT3LG FNBP1 FOS FRG1 FTH1 FTL FUS FXYD5 FYB1 GABARAP GAPDH GBP1 GCC2 GIMAP7 GMFG GNLY GOLGA4 GOLGB1 GPBP1 GPR183 GPSM3 GSTK1 GUK1 GZMA GZMB GZMK H2AZ1 H3-3A H3-3B H4C3 HCST HIGD2A HINT1 HLA-A HLA-B HLA-C HLA-E HMGA1 HMGB2 HMGN2 HNRNPA0 HNRNPA1 HNRNPA2B1 HNRNPC HNRNPF HNRNPM HNRNPU HP1BP3 HSP90AA1 HSP90AB1 HSP90B1 HSPA8 IDH2 IDI1 IFI16 IFI27 IFI35 IFI44 IFI44L IFI6 IFIT3 IFITM1 IFITM2 IFITM3 IK IL32 IL7R IRF1 IRF7 ISG15 ISG20 ITGB2 ITM2A JAK1 JUN JUNB JUND KLF2 KLF6 KLRB1 KTN1 LAPTM5 LARP7 LCK LDHA LDHB LEPROTL1 LGALS1 LIMD2 LITAF LMNA LRRFIP1 LSP1 LY6E LYAR MBNL1 MCL1 METAP2 MGAT4A MIER1 MIF MORF4L1 MT-ATP6 MT-CO1 MT-CO2 MT-CO3 MT-CYB MT-ND1 MT-ND2 MT-ND3 MT-ND4 MT-ND4L MT-ND5 MT2A MX1 MX2 MYCBP2 MYL12B MYL6 N4BP2L2 NCOR2 NDUFA13 NFKB1 NKG7 NOP53 NOP58 NOSIP NPM1 NR4A2 NSA2 NUB1 NUCLEOLIN OAZ1 P4HB PABPC1 PARP9 PCLAF PCM1 PFDN5 PFN1 PGAM1 PHF11 PHF3 PIK3IP1 PKM PLAC8 PLK3 PLSCR1 PNISR PNN PNRC1 PPP1CA PPP1CB PPP1CC PPP1R15A PRDM2 PRMT2 PRP4K PRPF38B PRRC2C PSMB1 PSME1 PTGES3 PTMA PTPRC RACK1 RAN RAP1B RBM25 RBM3 RBM39 RBM8A RBMX RESF1 RGCC RGS1 RHBDD2 RHOG RHOH RIPOR2 RNF213 RNMT RPL10 RPL10A RPL11 RPL12 RPL13 RPL13A RPL14 RPL15 RPL17 RPL18 RPL18A RPL19 RPL21 RPL22 RPL23 RPL23A RPL24 RPL26 RPL27 RPL27A RPL28 RPL29 RPL3 RPL30 RPL32 RPL34 RPL35 RPL35A RPL36 RPL36A RPL37 RPL37A RPL38 RPL39 RPL4 RPL41 RPL5 RPL6 RPL7 RPL7A RPL8 RPL9 RPLP0 RPLP1 RPLP2 RPS10 RPS11 RPS12 RPS13 RPS14 RPS15 RPS15A RPS17 RPS18 RPS19 RPS2 RPS20 RPS21 RPS23 RPS24 RPS25 RPS27 RPS27A RPS28 RPS29 RPS3 RPS3A RPS4X RPS4Y1 RPS5 RPS6 RPS7 RPS9 RPSA RSRC2 S100A10 S100A4 S100A6 SAMD9 SAMD9L SARAF SAT1 SBDS SCAF11 SDCBP SELENOT SEPTIN9 SF3B1 SFPQ SH3BGRL3 SLC25A3 SLC25A5 SLC25A6 SMCHD1 SNRPB SNU13 SOD1 SON SP100 SRGN SRP9 SRRM1 SRRM2 SRSF2 SRSF3 SRSF5 SSR2 STAG2 STAT1 STK17B STMN1 SUB1 SUMO1 SUMO2 SUN2 SYNE2 TAF1D TAGAP TAGLN2 TAX1BP1 TBCA TECR TLE4 TLE5 TMED2 TMSB10 TMSB4X TNFAIP3 TNRC6B TOMM7 TPI1 TPM3 TPR TPT1 TRA2A TRA2B TRIM22 TSC22D3 TUBA1A TUBA1B TUBA4A TUBB TUT4 TXNIP UBC UBE2D3 UBE2N UCP2 UQCRB USP15 USP16 UTRN VAMP2 VIM VPS13C WHAMM XAF1 YBX1 YPEL5 YTHDC1 YWHAQ YWHAZ ZC3H15 ZFP36 ZFP36L2 ZNF331 ZRANB2
Column: mmc9.xlsx-PC1-Table_S8_Average_expression_of_the_top_500_genes_in_Principal_Component_PC_1_and_PC2_in_T_cells_Related_to_Figures_2C_S3_and_STAR_Methods
Caption: cells/PCs/PBs (Figures 2C and S3, see full lists of HVGs in Tables S6, S7, **S8**)  Table S8. Average expression of the top 500 genes in Principal Component (PC) 1 and PC2 in T cells, related to Figure 2C, S3 STAR Methods

Genes (490): ABCF1 ACTB ACTG1 ALDOA ANP32B ANP32E ANXA1 ANXA2 ARF1 ARF6 ARGLU1 ARHGDIA ARID4B ARLN ARPC1B ARPC3 ARPC5L ATF4 ATP5F1B ATP5IF1 ATP5MC3 ATP5MF ATP5MK ATP6V0E1 B2M BATF BCAS2 BIRC3 BRD2 BTF3 BTG1 BUD31 BZW1 C11orf58 C16orf54 CALM1 CALM2 CALR CAPZA1 CBX3 CCDC59 CCDC85B CCL4 CCL5 CCND3 CCNL1 CD2 CD3D CD3G CD44 CD48 CD52 CD53 CD69 CDC42 CFAP20 CFL1 CHCHD2 CHMP1B CIB1 CLEC2B CLIC1 CMC1 CNBP COMMD6 COPE CORO1A COTL1 COX4I1 COX5A COX5B COX6A1 COX6B1 COX6C COX7A2 COX7B COX8A COXFA4 CSRNP1 CXCR4 CYBA CYCS CYTIP DDIT3 DDIT4 DDX18 DDX21 DDX24 DDX5 DEK DNAJA1 DNAJC8 DRAP1 DUSP1 DUT DYNLL1 EEF1A1 EEF1B2 EEF1D EEF2 EIF1 EIF2AK2 EIF2S2 EIF3E EIF3F EIF3L EIF4A2 EIF4B EIF4G2 EIF5 EIF5A ELF1 ELOB ELOC EMP3 ENO1 ENSA EPC1 EPSTI1 ERH EZR FABP5 FAU FGFBP2 FOS FOSB FTH1 FUS G3BP2 GADD45B GADD45GIP1 GAPDH GIMAP7 GMFG GNLY GPBP1 GPR183 GUK1 GZMA GZMB H2AZ1 H3-3B H4C3 HLA-A HLA-B HLA-C HLA-E HLA-F HMGB1 HMGB2 HMGN1 HMGN2 HNRNPA1 HNRNPA2B1 HNRNPA3 HNRNPC HNRNPDL HNRNPF HNRNPH1 HNRNPK HNRNPU HSP90AA1 HSP90AB1 HSP90B1 HSPA5 HSPD1 HSPE1 ICOS ID2 IER2 IFI16 IFI27 IFI44 IFI44L IFI6 IFIT3 IFITM2 IFRD1 IL2RG IL32 IL7R IRF1 IRF7 ISG15 ISG20 ITM2A ITM2B JCHAIN JPT1 JUN JUNB JUND KLF2 KLF6 KLRB1 LDHA LDHB LGALS1 LIMD2 LMNA LSM7 LTB LY6E MAGOH MCL1 MORF4L1 MRPL54 MT-ATP6 MT-CO1 MT-CO2 MT-CO3 MT-CYB MT-ND1 MT-ND2 MT-ND3 MT-ND4 MT-ND5 MT2A MTDH MX1 MX2 MYADM MYC MYDGF MYL12A MYL12B MYL6 MZB1 NACA NASP NCOR2 NDUFA1 NDUFA3 NDUFA6 NDUFB11 NDUFB2 NDUFB4 NDUFB8 NDUFB9 NDUFS5 NFKBIA NKG7 NMI NOP10 NOP53 NOP56 NOP58 NR4A2 NT5C3A NUCLEOLIN OAZ1 PA2G4 PABPC1 PDIA3 PFDN2 PFDN5 PFN1 PGAM1 PHF11 PIM2 PIM3 PLAC8 PLSCR1 PMAIP1 PNRC1 POMP PPDPF PPIA PPIB PPIG PPP1CA PPP1CC PPP1R15A PPP1R2 PPP2CA PRF1 PRR13 PRRC2C PSMA3 PSMA4 PSMA7 PSMB1 PSMB3 PSMB6 PSMB8 PSMB9 PSMD8 PSME1 PSME2 PTGES3 PTMA RAC2 RACK1 RAN RANBP1 RBM39 RBM8A RBMX RBX1 RGCC RGS1 RHOA RHOH RNASET2 RNF125 RPL10 RPL10A RPL11 RPL12 RPL13 RPL13A RPL14 RPL15 RPL17 RPL18 RPL18A RPL19 RPL21 RPL22 RPL22L1 RPL23 RPL23A RPL24 RPL26 RPL27 RPL27A RPL28 RPL29 RPL3 RPL30 RPL31 RPL32 RPL34 RPL35 RPL35A RPL36A RPL36AL RPL37 RPL37A RPL38 RPL39 RPL4 RPL41 RPL5 RPL6 RPL7 RPL7A RPL8 RPL9 RPLP0 RPLP1 RPLP2 RPS10 RPS11 RPS12 RPS13 RPS14 RPS15 RPS15A RPS16 RPS17 RPS18 RPS19 RPS2 RPS20 RPS21 RPS23 RPS24 RPS25 RPS26 RPS27 RPS27A RPS28 RPS29 RPS3 RPS3A RPS4X RPS4Y1 RPS5 RPS6 RPS7 RPS8 RPS9 RPSA RSL24D1 RSRC2 S100A10 S100A11 S100A4 S100A6 SAMD9 SAP18 SAT1 SBDS SCAND1 SDCBP SEC61G SEC62 SELENOH SELENOT SELL SEPTIN7 SERBP1 SERF2 SET SF3B5 SH3BGRL3 SKP1 SLC25A5 SLC3A2 SLIRP SLTM SNRPB SNRPB2 SNRPD1 SNRPG SNU13 SOD1 SON SP100 SRGN SRP14 SRRM1 SRSF2 SRSF3 SRSF5 SRSF7 SSB STAT1 STK17A STK17B STK4 STMN1 SUB1 SUMO1 SUMO2 TAF1D TAGAP TAGLN2 TBCA TMBIM6 TMEM123 TMEM258 TMEM50A TMSB10 TMSB4X TNFAIP3 TOB1 TOMM7 TPI1 TPM3 TPT1 TRA2B TRMT112 TSC22D3 TUBA1A TUBA1B TUBA4A TUBB TUBB4B TXN TXNIP TYROBP UBA52 UBALD2 UBB UBC UBE2D3 UBE2L3 UBE2N UBL5 UFC1 UQCR10 UQCRB UQCRFS1 UQCRH UQCRQ VIM WHAMM XAF1 YBX1 YPEL5 YTHDF2 YWHAB YWHAE YWHAQ YWHAZ ZC3H15 ZFP36 ZFP36L2
Column: mmc9.xlsx-PC2-Unnamed_0

Genes (487): ABCF1 ACTB ACTG1 ACTR2 ADAR ADD3 AKAP13 AKAP9 ALDOA ANKRD11 ANKRD12 ANXA1 APOL6 APRT ARAP2 ARF1 ARF5 ARGLU1 ARHGDIB ARID4B ARL4C ARL6IP4 ARPC1B ARPC2 ARPC3 ARPC4 ASH1L ATF4 ATF7IP ATP5F1D ATP5F1E ATP5MC2 ATP5MF ATP5MG ATP5PO ATP6V1G1 ATRX B2M BBLN BCLAF1 BDP1 BIN2 BOD1L1 BPTF BRK1 BSG BST2 BTF3 BTG1 BTN3A2 BZW1 C12orf75 C16orf54 C6orf62 CALM1 CALR CAPZB CARD16 CAST CBX3 CCDC85B CCL3 CCL4 CCL4L2 CCL5 CCND2 CCNL1 CD2 CD247 CD37 CD38 CD52 CD63 CD69 CD7 CD74 CD99 CDK11B CDV3 CEBPZ CELF2 CFL1 CFLAR CHCHD2 CIB1 CIRBP CLIC1 CLIC3 CMC1 CNBP COPE CORO1A COX4I1 COX6C COX7A2 COX7C COX8A COXFA4 CREM CRIP1 CST7 CTSW CUTA CWF19L2 CX3CR1 CXCR4 CYBA DDIT4 DDX17 DDX21 DDX24 DDX46 DDX5 DIP2A DNAJB6 DTX3L DUSP1 DUSP2 EEF1A1 EEF1D EEF2 EIF1 EIF2AK2 EIF2S2 EIF3E EIF3F EIF3G EIF3J EIF3K EIF5B ELOB EMP3 EPSTI1 ETS1 FAU FCER1G FGFBP2 FKBP2 FKBP8 FOS FTH1 FTL FUS FXYD5 FYB1 GADD45B GAPDH GBP1 GMFG GNAS GNG2 GNLY GOLGA4 GPBP1 GPSM3 GSTP1 GUK1 GZMA GZMB GZMH GZMM H2AZ1 H3-3A H3-3B HCST HIGD2A HINT1 HLA-A HLA-B HLA-C HLA-DPB1 HLA-DRB1 HLA-E HMGB1 HNRNPA0 HNRNPA1 HNRNPA2B1 HNRNPC HNRNPD HNRNPM HNRNPU HOPX HSP90AA1 HSP90AB1 HSP90B1 HSPA5 ICAM3 IER2 IFI16 IFI27 IFI35 IFI44 IFI44L IFI6 IFIT2 IFIT3 IFITM1 IFITM2 IFITM3 IKZF3 IL32 IQGAP1 IRF7 ISG15 ISG20 ITGAL ITGB2 ITM2B JAK1 JMJD6 JTB JUN JUNB JUND KLF6 KLRB1 KLRF1 KTN1 LAG3 LAIR2 LAPTM5 LCK LCP1 LDHA LEPROTL1 LGALS1 LIMD2 LITAF LMNA LRRFIP1 LSP1 LY6E MACF1 MATK MBNL1 MBP MDM4 METAP2 MIER1 MIF MSN MT-CO1 MT-CO2 MT-CO3 MT-CYB MT-ND2 MT-ND4 MT-ND4L MT2A MX1 MX2 MYCBP2 MYL12A MYL12B MYL6 N4BP2L2 NACA NASP NDUFA13 NEDD8 NFKBIA NKG7 NMI NOP53 NPM1 NR4A2 NT5C3A NUB1 NUCLEOLIN NUFIP2 OAS2 OAZ1 OST4 PABPC1 PARK7 PARP14 PARP9 PAXX PCM1 PFDN5 PFN1 PHF11 PHF3 PIM1 PLEK PLSCR1 PNISR PNN PPP1CA PRDM2 PRELID1 PRF1 PRMT2 PRP4K PRPF38B PRRC2C PSMB1 PSMB10 PTP4A2 PTPN7 PTPRC PYHIN1 RAB29 RAC2 RACK1 RALY RAP1B RBM25 RBM3 RBM39 RBMX RFC1 RGCC RGS1 RGS2 RHOC RHOH RIPOR2 RNF19A RNF213 RPL10 RPL10A RPL11 RPL12 RPL13 RPL13A RPL14 RPL15 RPL17 RPL18 RPL18A RPL19 RPL21 RPL23 RPL23A RPL24 RPL26 RPL27 RPL27A RPL29 RPL3 RPL30 RPL31 RPL32 RPL34 RPL35 RPL35A RPL36A RPL37 RPL37A RPL38 RPL39 RPL4 RPL5 RPL6 RPL7 RPL7A RPL8 RPL9 RPLP0 RPLP1 RPLP2 RPS10 RPS11 RPS12 RPS13 RPS14 RPS15 RPS15A RPS16 RPS17 RPS18 RPS19 RPS2 RPS20 RPS21 RPS23 RPS25 RPS27 RPS27A RPS28 RPS29 RPS3 RPS3A RPS4X RPS4Y1 RPS5 RPS6 RPS7 RPS8 RPS9 RPSA RSAD2 RSRC2 S100A11 S100A4 S100A6 SAMD3 SAMD9 SAMD9L SARAF SCAF11 SDCBP SERBP1 SERF2 SET SETX SF3B5 SFPQ SH3BGRL3 SH3GLB1 SLAMF7 SLC25A3 SLC25A5 SLC25A6 SLC38A2 SLFN5 SLTM SMCHD1 SMG1 SNRPB SON SP100 SPCS3 SPON2 SQSTM1 SRGN SRRM1 SRSF2 SRSF3 SSR2 STAT1 STK17B STMN1 SUMO1 SUMO2 SUN2 SYNE1 SYNE2 SYNGR1 TAGLN2 TES TGFB1 TLE4 TMEM123 TMSB10 TMSB4X TNFSF10 TOP1 TPI1 TPM3 TPM4 TPR TPT1 TRA2B TRAPPC1 TRIM22 TSC22D3 TUBA1B TUBA4A TXNIP TYMP TYROBP U2SURP UBA52 UBB UBC UCP2 UPF2 UQCRFS1 USP15 UTRN VAMP2 VPS13C XAF1 XCL2 XRN1 YBX1 YPEL5 YTHDC1 YWHAQ YWHAZ ZC3H15 ZFP36 ZFP36L2 ZNF331 ZRANB2
Column: mmc8.xlsx-PC1-Table_S7_Average_expression_of_the_top_500_genes_in_Principal_Component_PC_1_and_PC2_in_NK_cells_Related_to_Figures_2C_S3_and_STAR_Methods
Caption: B cells/PCs/PBs (Figures 2C and S3, see full lists of HVGs in Tables S6, **S7**)  Table S7. Average expression of the top 500 genes in Principal Component (PC) 1 and PC2 in NK cells, related to Figures 2C, S3 and STAR Methods

Genes (487): ABCF1 ABI3 ACTB ACTG1 ACTR2 ACTR3 ADAR ADD3 ADGRE5 ADGRG1 AHNAK ANP32B ANXA2 APMAP APOBEC3C APOL6 ARF6 ARHGAP9 ARHGDIB ARHGEF3 ARID4B ARL4C ARPC2 ARPC5L ATF4 ATP5F1D ATP5F1E ATP5IF1 ATP5MC2 ATP5MF ATP5MG AURKAIP1 B2M BHLHE40 BIN2 BLOC1S1 BST2 BTF3 BTG1 BTG2 BTN3A2 BUD31 C11orf58 CAPZA1 CARD16 CCDC85B CCL3 CCL4 CCL4L2 CCL5 CCND2 CCND3 CCNL1 CD160 CD2 CD247 CD38 CD3D CD52 CD53 CD63 CD69 CD7 CD74 CD99 CDC42SE1 CDC42SE2 CEBPB CELF2 CFL1 CIB1 CIRBP CISD3 CLIC3 CMC1 COMMD6 COPE CORO1A COX5B COX6A1 COX6B1 COX6C COX7C CSRNP1 CST7 CTSC CTSD CTSW CX3CR1 CXCR4 CYBA CYCS CYRIB DCXR DDIT3 DDIT4 DDX21 DDX24 DDX5 DEK DNMT1 DRAP1 DTX3L DUSP1 DUT EBP EDF1 EEF1A1 EEF1B2 EEF2 EFHD2 EIF1 EIF2AK2 EIF2S2 EIF3F EIF3G EIF4A2 EIF5B ELOB EMP3 ENO1 EPSTI1 ETS1 EWSR1 FAU FCER1G FGFBP2 FGR FKBP11 FKBP2 FLNA FMNL1 FOS FTH1 FTL GADD45B GADD45GIP1 GAPDH GBP1 GNG2 GNLY GPSM3 GSTP1 GUK1 GZMA GZMB GZMH GZMM H1-10 H1-2 H2AZ1 H3-3A HBA1 HCST HES4 HINT1 HLA-A HLA-B HLA-C HLA-DRB1 HLA-E HLA-F HMGB1 HMGB2 HMGN2 HNRNPA1 HNRNPA2B1 HNRNPA3 HNRNPC HNRNPDL HNRNPH1 HNRNPU HOPX HSP90AA1 HSP90AB1 IER2 IFI16 IFI27 IFI35 IFI44 IFI44L IFI6 IFIT2 IFIT3 IFITM2 IFITM3 IFNG IKZF3 IL2RG IL32 IRF7 ISG15 ISG20 ITGAL ITGB7 JAK1 JCHAIN JMJD6 JUN JUNB JUND KLF2 KLF3 KLF6 KLRB1 KLRD1 KLRF1 KLRG1 LAG3 LAMTOR4 LGALS1 LIMD2 LMNA LRRFIP1 LY6E LYAR MATK MBNL1 MCL1 MRPL54 MT-ATP6 MT-CO1 MT-CO2 MT-CO3 MT-CYB MT-ND1 MT-ND2 MT-ND3 MT-ND4 MT-ND4L MT-ND5 MT2A MTDH MTHFD2 MX1 MX2 MYL12A MYL12B MYO1F MYO1G MYOM2 MZB1 NACA NASP NDUFA1 NDUFA11 NDUFA13 NDUFA3 NDUFB10 NDUFB11 NDUFB7 NDUFS6 NDUFS7 NDUFS8 NFKBIA NKG7 NMI NOP53 NPM1 NR4A2 NT5C3A NUCKS1 OASL OST4 PA2G4 PABPC1 PARP14 PARP9 PCNA PFDN5 PFN1 PIM1 PIM3 PKM PLAAT4 PLAC8 PLEK PLSCR1 PMAIP1 PNRC1 PPDPF PPIG PPP1R15A PPP1R18 PPP2R5C PRF1 PRPF38B PRRC2C PSMA4 PSMA5 PSMA7 PSMB1 PSMB10 PSMB3 PSMB8 PSMB9 PSMC3 PSMD4 PSME1 PSME2 PTGER4 PTMA PTPN6 PTPN7 PTPRC RAB29 RACK1 RAD23A RAN RAP1B RBM3 RBM39 RBX1 REX1BD RGS1 RGS16 RHOG RHOH RNF125 RNF181 RNF213 RPL10 RPL10A RPL11 RPL12 RPL13 RPL13A RPL14 RPL15 RPL17 RPL18 RPL18A RPL19 RPL21 RPL22 RPL23 RPL23A RPL24 RPL26 RPL27 RPL27A RPL28 RPL29 RPL3 RPL30 RPL31 RPL32 RPL34 RPL35 RPL35A RPL36 RPL36A RPL37 RPL37A RPL38 RPL39 RPL4 RPL41 RPL5 RPL6 RPL7 RPL7A RPL8 RPL9 RPLP0 RPLP1 RPLP2 RPS10 RPS11 RPS12 RPS13 RPS14 RPS15 RPS15A RPS16 RPS17 RPS18 RPS19 RPS2 RPS20 RPS21 RPS23 RPS24 RPS25 RPS26 RPS27 RPS27A RPS27L RPS28 RPS29 RPS3 RPS3A RPS4X RPS5 RPS6 RPS7 RPS8 RPS9 RPSA RSRC2 RSRP1 RTF1 RUNX3 S100A10 S100A11 S100A4 S100A6 S1PR5 SAMD3 SAMD9 SAMD9L SARAF SAT1 SCAND1 SELENOK SELL SELPLG SF3B2 SH2D2A SH3BGRL3 SHISA5 SLAMF7 SLC25A6 SLC3A2 SLFN5 SNRPB SNRPG SON SP100 SPN SPON2 SRRM1 SRSF10 SRSF3 SRSF5 SSR2 SSR4 STAT1 STAT3 STK4 STMN1 STOM SUB1 SYNE1 TAF1D TAP1 TAPBP TECR TMA7 TMBIM6 TMEM160 TMSB10 TMSB4X TNFAIP3 TNFRSF1B TOMM7 TPI1 TPM4 TPT1 TRA2B TRIM22 TRMT112 TSC22D3 TUBA1B TUBA4A TUBB TYMP TYROBP UBA52 UBB UBC UBE2D3 UBE2L3 UBL5 UCP2 UPP1 UQCRB UQCRFS1 UQCRQ VAMP8 VIM XAF1 YBX1 ZAP70 ZFP36 ZFP36L2 ZNRD2
Column: mmc8.xlsx-PC2-Unnamed_0

Paper: PMC8957021 (part 4 of 4)
